Gene lists read by software from the paper's tables and supplementary files (Rummagene). Names were converted to human gene symbols, whatever the organism studied; row order is not kept.

Genes (15): C5 C6 H1-0 UBA7 CLIC1 ACKR2 ARHGEF15 MSH5 F10 F7 C7 ATP5PF HMX1 MAB21L3 F8
Column: 41467_2022_30643_MOESM12_ESM.xlsx-Fig2G-Well

Paper: PMC9151679
